Gene lists read by software from the paper's tables and supplementary files (Rummagene). Names were converted to human gene symbols, whatever the organism studied; row order is not kept.

Genes (186): AARS1, AGGF1, AGO1, AGO2, AGO3, AGO4, AKAP8L, ALKBH1, ALKBH5, ATXN2, AUH, BCCIP, BUD13, CAPRIN1, CDC40, CELF1, CELF2, CELF4, CIRBP, CNBP, CPSF1, CPSF2, CPSF3, CPSF4, CPSF6, CPSF7, CSTF2, CSTF2T, DDX24, DDX3X, DDX42, DDX55, DDX59, DDX6, DGCR8, DHX30, DICER1, DIS3L2, DKC1, DROSHA, EFTUD2, EIF3A, EIF3B, EIF3D, EIF3G, EIF3H, EIF4A3, EIF4G2, ELAVL1, EWSR1, EZH2, FAM120A, FASTKD2, FASTKD4, FBL, FIP1L1, FKBP4, FMR1, FTO, FUBP3, FUS, FXR1, FXR2, GEMIN5, GNL3, GPKOW, GRSF1, GRWD1, GTF2F1, HLTF, HNRNPA1, HNRNPA2B1, HNRNPC, HNRNPD, HNRNPF, HNRNPH1, HNRNPK, HNRNPL, HNRNPM, HNRNPU, HNRNPUL1, IGF2BP1, IGF2BP2, IGF2BP3, ILF3, JARID2, KHDRBS1, KHSRP, LARP4, LARP7, LIN28A, LIN28B, LSM11, MBNL1, MBNL2, METAP2, METTL14, METTL3, MOV10, MTPAP, NCBP2, NCBP3, NKRF, NOL12, NONO, NOP56, NOP58, NPM1, NSUN2, NUDT21, PABPC1, PCBP2, PPIG, PPIL4, PRKRA, PRPF8, PTBP1, PTBP2, PUM2, PUS1, QKI, RBFOX1, RBFOX2, RBM10, RBM15, RBM15B, RBM22, RBM27, RBM3, RBM47, RBM5, RBPMS, RO60, RPS11, RPS3, RPS5, RTCB, SAFB2, SBDS, SERBP1, SF3A3, SF3B1, SF3B4, SFPQ, SLBP, SLTM, SMNDC1, SND1, SRRM4, SRSF1, SRSF2, SRSF7, SRSF9, SSB, STAU1, SUB1, SUGP2, SUPV3L1, TAF15, TARBP2, TARDBP, TIA1, TIAL1, TNRC6A, TNRC6B, TNRC6C, TRA2A, U2AF1, U2AF2, UCHL5, UPF1, WDR33, WTAP, XPO5, XRCC6, XRN2, YBX3, YTHDC1, YTHDC2, YTHDF1, YTHDF2, YTHDF3, YWHAG, ZC3H7B, ZNF622, ZRANB2
Column: 12864_2019_5900_MOESM1_ESM.xlsx-S1_CLIP_info-Unnamed_2; 12864_2019_5900_MOESM1_ESM.xlsx-S2_RBP_databases-Unnamed_1
Caption: mutated. The information of the CLIP experiments can be found in the Additional file **1**  Supplementary material S1. CLIP information of files used in the main paper. Supplementary material S2. CLIP experiments of RNA-binding proteins (RBPs) integrated in this work (n = 937). CLIP experiments were downloaded from three CLIP databases: POSTAR2 [P], CLIPdb [C], DoRiNA [D] and StarBase [S]. For each RBP, the table includes: number of experiments (#Ex), database(s) that include the RBP (DDBB) and number of splicing events where the RBP binds after integrating all CLIP experiments. (XLSX 9261 kb)

Paper: PMC6592009
